Paper: PMC9180093
Source: Rummagene, which extracts columns of genes from supplementary tables. Genes are given as human symbols even where the study used another organism, and not in the table's order.

Column: foods-11-01631.nxml--Code
Caption: Ralls (cv. RA). The rest of them were unknown. Detailed information was indicated in **Table 1**  Information on apple cultivars collectedG1F1R1G2F2F3G3G4F4F5G5F6G6F7F8G7F9G8G9G10G11
Genes (14): ATP5PF, BAG6, C6orf47, CLIC1, F2, F3, F5, F7, F8, F9, GPANK1, MSH5, PRB3, WHR1
